Source: Rummagene, which extracts columns of genes from supplementary tables. Genes are given as human symbols even where the study used another organism, and not in the table's order.

Genes (6): INSRR MCM9 POF1B PSMC3IP TP63 TWNK
Column: 12958_2024_Article_1309.nxml-Table_1-Gene

Paper: PMC11552300
